Source: Rummagene, which extracts columns of genes from supplementary tables. Genes are given as human symbols even where the study used another organism, and not in the table's order.

Genes (21): PKLR, CPZ, CACNA2D4, BLK, CACNA1C, ALDH1A2, MYOM2, MAPT, NXN, SLC9A3, XKR6, AKT3, GATA4, MUC6, KRT8, RASA3, SACK1H, NLRP7, TJP1, FAM20C, ASPNAT
Column: NIHMS2092646-supplement-3.xls-Table_S2D-Table_S2D_Cancer_Driver_Genes_Whose_Promoters_and_Gene_Bodies_overlapped_with_88_Additional_Colon_Cancer-Associated_CpGs

Genes (18): SLC9A3, TJP1, AKT3, CACNA1C, KRT8, PKLR, MYOM2, SACK1H, MUC6, MAPT, FAM20C, NLRP7, CPZ, BLK, CACNA2D4, XKR6, RASA3, GATA4
Column: NIHMS2092646-supplement-3.xls-Table_S2E-Table_S2E_Cancer_Driver_Genes_Whose_DNA_Methylation_Alterations_Were_Uniquely_Detected_by_88_Additional_Colon_Cancer-Associated_CpGs

Genes (140): RSPH4A, TMEM82, RETN, A2ML1, IGFALS, NOS1, PACS2, FAHD2B, UNC13A, MCM5, LMTK1, NCOR2, RFTN1, ASPA, C8orf76, LLGL2, PLEKHG6, DCAF13, RASA3, KCNC3, PKMYT1, FLNC, CASR, PTPRN2, FMN2, RGMA, MUC20, RIMS2, PLEKHH2, SF3B2, CD72, CDC42BPG, CLRN3, SLC22A12, SPOP, NOX4, PFKP, BLMH, DSP, COL4A2, HLA-A, ZNF623, ANKRD11, COL23A1, ECH1, LINS1, DNAH17, C4orf51, ESRRB, HTR1D, SPMIP5, CTNNB1, HCN2, C5orf34, DEMA1, CRTC1, DAB1, ADAMTS17, SH3PXD2B, TMEM184A, MCF2L, TRIM10, NSUN2, MYF5, ADGRE5, TRIO, IGF2BP2, ADGRD1, PPP2R5C, CEP170B, AGRN, RDH13, AUTS2, LY75, CSRP1, TTC23, VWDE, ACOT2, TP53TG5, SPATC1L, ANXA5, ZDHHC8, ADGRA1, ITPRIP, ADAMTS14, FRK, HDAC4, GTF3A, MTFR1, NFIB, XIRP2, SLCO3A1, RMI2, RABGAP1L, BAIAP2, SYTL3, OCA2, ENPP4, CHDH, HIPK2, ATP8A2, MDGA2, FARSB, SH3BP4, ERC2, BICD1, ZHX1-C8orf76, KNL1, BCL9L, STIM1, ALDH4A1, AMPD3, ARID1B, CLIC4, EPHA8, TNIK, SLC15A4, IL17RB, ZNF586, KCNQ1, TAL1, FGD4, SNX29, LMTK2, GAL3ST3, LRP5, DUSP15, SDK2, TNFRSF10D, DSCC1, KIAA1549, ITGA8, MTCL2, RGPD1, SFTPA2, TPK1, MAD1L1, RUBCN, TPM4, GNA12
Column: NIHMS2092646-supplement-6.xls-Table_S5D-Table_S5D_Cancer_Driver_Genes_with_Promoters_and_Gene_Bodies_Overlapping_EAS-Specific_Unambiguous_Probes_from_the_HM450K_Array

Paper: PMC12288590
